Paper: PMC10267126
Source: Rummagene, which extracts columns of genes from supplementary tables. Genes are given as human symbols even where the study used another organism, and not in the table's order.

Column: 41597_2023_Article_2272.pdf-0-Participant; 41597_2023_Article_2272.nxml--Participant
Caption: children with obstetric brachial plexus injury, 7 with intellectual disabilities, 4 with dyslexia, and **1**  Demographic and diagnostic characteristics of participantsC1C2C3C4C5C6C7C8C9C10C11C12C13C14C15C16C17C18C19C20C21C22C23C24C25
Genes (14): SUPT20H, C12orf57, POLR3H, BBS9, C6, TBL1XR1, C2, C4A, C7, C5, PLAC8, C3, NUCLEOLIN, C9
